Paper: PMC10575628
Gene lists read by software from the paper's tables and supplementary files (Rummagene). Names were converted to human gene symbols, whatever the organism studied; row order is not kept.

Column: elife-81090-supp4.csv--gene
Caption: liver and lung showing the highest overlap with 124 shared DE genes (Figure 5A, **Supplementary file 4**)  Shared DGE (differential gene expression) signatures in macrophages and endothelial
Genes (1682): NRIP1, STK39, EIF3A, RNPC3, ZNF385D, CPNE4, SLC25A33, PDK4, SSH2, CDC42SE2, HIF3A, TGFBR3, IFI16, CEMIP2, FOXO1, SRGN, IGFBP5, PPA2, PLAUR, ABCA1, ABLIM3, ARHGAP25, BPTF, ETF1, CAVIN2, ST8SIA6, RBPMS, ABR, EPS15, RPL13A, DECR1, TRIP11, ZXDC, DAPK1, RBMS1, DHRSX, SCLT1, CARMIL1, SPPL3, HYAL2, EDA, SLC1A3, PAPOLA, GLIS3, CUL1, FAM107B, KRT8, BAZ1A, PCCA, N4BP2, EEA1, YY1, TBC1D5, NSD2, PFN1, LUC7L3, TBL1XR1, NOL10, LRPPRC, CHST11, MON2, NAMPT, BMAL2, PEAK1, PITPNC1, UGGT2, RUNX1, ADIPOR2, WNK1, NFIB, EWSR1, PTPRS, SBF2, KAT6A, TIPARP, AAMDC, CD99, ANKRD36, PRKN, ACAP2, PRMT2, ARID2, NBPF19, SLC20A2, ZBTB7C, UTRN, PCDH9, FBXL7, KDM6A, PTPRE, ZER1, COL5A1, PRICKLE2, FCGRT, BCAS3, TMEM245, SCAF11, MSH3, SMCHD1, DIAPH2, UBR5, RYK, RPL37A, ADGRG1, TM4SF1, SOX5, TBCD, LEMD3, KLF7, IMMP2L, GPRC5A, KLHL2, ARHGAP29, ATAD2B, ATP2A2, TMEM135, HK1, CLASP1, SGK1, MGLL, PARD3, GRB10, RPGR, TENT4B, OLA1, RAD9A, LPP, STK32B, TMEM65, ZNF407, KALRN, CCDC14, GNB1, PDE3B, ELN, DDX10, KIF1B, TNFRSF21, KAT6B, ZFP36, NIBAN1, ZNRF1, STAT3, RBL2, SNRNP70, SUSD6, PROS1, RAP1GDS1, SLC38A6, TCIM, ITGAX, CAVIN1, TJP1, ELF2, ZBTB16, LENG8, IRAK2, SMURF2, PDE8A, IL33, PALD1, RBM5, RFX2, KCNQ5, ZFPM2, LAMC2, RAI14, JUN, UBE2E2, MITF, IPO7, DNMT3A, NAP1L1, RTN4, CEP170, ZNF91, ASCC3, GYPC, HERC4, ECE1, ZMYM2, AGO2, RALGAPA2, UBE3C, ZRANB2, SCAPER, CTNND1, TPR, PYGB, TMEM106A, ERG, BTG2, ZNF148, UBA6, PCMTD2, CARHSP1, KLF13, FAM174B, ARID1B, CD59, ZBTB7A, HIPK2, ANKRD28, ELL2, HIVEP2, SH3PXD2A, ZNF609, ITGA6, ATG2B, BAIAP2L1, NAV2, PHACTR1, BICRAL, GSPT1, SPARCL1, BACH1, MAP2K5, FOXP1, CTNNA1, FTL, RGS12, ZBTB20, ADAMTS1, CEACAM1, OGA, CCDC85A, SGMS1, RIPOR2, GNA14, PRKD1, CREM, HOXB3, PHC2, MACROH2A1, ASXL1, NT5C2, UBE4B, MRTFB, MCTP1, STAB1, ADGRL2, ARB2A, DGKZ, MTMR1, TMEM165, MNAT1, RILPL2, MSI2, FAT4, JDP2, SLC16A10, KIF13A, GOLGA4, TUT7, AGFG1, PLSCR1, ECPAS, EMP2, MBP, HOOK2, VMP1, FBXW7, STXBP5, HERC1, PCM1, XPO1, BABAM2, MT-CO2, AHNAK, CYP7B1, SNRK, GCNT2, PHF14, DNAJB6, CCSER1, ABHD3, ZFHX3, MYRIP, PCSK5, NUFIP2, GPX3, PLAT, DIXDC1, ABCA5, CRIM1, PPP2R5A, CCDC91, CDC27, TMSB4X, COL1A1, SEPTIN9, MICAL2, BAIAP2, ANKRD44, SVEP1, PTPRB, HSPG2, DEPP1, PRKCB, ELOVL5, PRKD2, SRRM2, TMTC2, GTF2IRD1, ARHGAP26, RNF130, TC2N, RELB, SRGAP2B, ADGRB3, MLLT3, FGFR1, ARID5B, SMG6, TNKS, NCKAP1, FAM13B, NRG3, MAP2K1, LAMA2, INPP4A, PCBP3, SLCO2A1, MECP2, VAV3, SH3BP2, MT-ND4L, ZC3HAV1, ARHGAP31, C6orf132, WDFY4, NINL, HLA-E, ITPR2, MYO15B, TOM1L2, ABL2, RFX7, CAMK2D, TACC1, ASAP1, GNAS, ITSN2, CDH1, NAA16, SLC30A7, HSPA9, PTEN, RPS9, CDC50A, NSUN6, CDH5, DNM3, PREX1, RORA, VCAN, ZKSCAN1, CCNH, KANSL1, MEIS2, TP63, SFPQ, BZW2, TBC1D8, PRKG1, KLF4, RPH3AL, PRELP, PDE7B, RALB, CHRM3, EIF5, PPP2R3A, CCDC149, CMKLR1, HSPA5, LIMD1, CALCRL, STAT5B, KLF5, RNF24, ARF1, KLF2, HSPB1, TNRC6B, IRF2BP2, ECHDC2, MYOF, MT-ND4, CMIP, NSD3, SCAF8, LAMB3, PLEKHG1, MICU1, RPS19, SRSF5, PATJ, SRSF11, DGKD, RAMP3, CTIF, NCK2, LNX1, UBE2R2, PICALM, ANGPT2, TULP4, SPRED1, LUZP1, CTSL, PDS5A, MTHFD1L, CARD8, FRMD4B, EIF4A2, NR2F2, SMARCC1, MPHOSPH8, LTBP4, METTL15, L3MBTL4, PCED1B, ZC3H6, PTGES3, ABCC4, ZSWIM5, APBB2, TBC1D1, PCBP2, SMG1, GALNT10, ST3GAL1, RAB40C, TNFAIP3, YLPM1, PCNX1, FOS, FIGN, RAB7A, JUND, PLIN2, NFIA, NEDD4, PKHD1L1, ABCA9, GALNT18, FGD4, RREB1, AMBRA1, PRPF38B, NMT1, ATXN1, NIN, GUCY1A1, DST, ZNF160, BAG3, KDM3B, MED13, MTMR3, SAMD12, EEF2, GNAQ, GOLGB1, ELK3, ANKRD10, DIAPH1, TRAK1, TRPM7, PTPN13, SNTG2, ARIH1, MYCBP2, STK24, SUMF1, DACH1, GOLPH3, WSB1, VEGFA, FUS, TIE1, MEGF6, COL12A1, CDH3, SOX4, SORBS1, SYNE2, ETV6, PUM1, MDFIC, PAG1, TTC3, NDUFAF6, SF3B1, TBC1D9, TCF4, LARP1, ATOSA, WDR7, TXNRD1, MT-ATP6, RPL35, ARHGEF15, CAB39, ZMYND11, UGP2, CLMP, ANKS1A, DDX17, TBC1D4, KCNN3, LTBP1, SMIM14, STX12, RPS6KA2, LIMCH1, SEC24D, VPS13B, TMSB10, HNRNPU, VTI1A, FARP2, RALGAPA1, SLC14A1, R3HDM2, MYO9A, KLF12, B2M, GATAD2A, PIEZO1, MBNL1, SLC25A29, DICER1, ZFAND5, TBL1X, SVIL, TPD52, PKD2, AKT3, NAIP, SEMA5A, SON, C6orf62, ABLIM2, DUSP1, NT5DC1, NPAS2, SENP6, PJA2, ZSWIM6, BRAF, ATF6, P4HA1, CD93, ATF7IP, MTUS1, PCDH7, ITPRIP, PSAP, SNX13, NF1, EXOC6B, MGAT5, SLC25A36, USP12, NUCB2, CTSB, TFCP2L1, CCNL1, COL8A1, PALMD, ZFYVE9, ATF3, NR4A1, PML, HDAC7, RBM26, PPP1R13B, ATP8B1, MCAM, ACTB, STEAP1B, CNOT4, DPYSL3, KCMF1, SLC2A3, GRAMD2B, FMNL2, ANXA2, EMCN, H2AC6, CHIC2, RELCH, QTMAN, QKI, VPS13C, MT2A, UGDH, CDK13, EIF4G3, VAV1, CSNK1A1, TNRC18, ESR2, RNMT, CRISPLD2, PCGF3, CLK1, ARRB1, ZCCHC7, ATXN7L1, MAP3K3, TCF12, SNX9, DIP2C, MCF2L, SNX25, PACS1, MAP3K11, NEDD9, UPF3A, GPHN, DDX5, RSRC1, BMPR2, SH2D3C, EMP1, AUTS2, ZHX2, SORBS3, TMBIM6, ABCG1, AFF4, ALG13, MAGI2, SWAP70, BCR, COL4A1, SND1, UNC5C, PPP2R2A, C7, AKAP9, PPARA, AKAP12, TNFAIP2, STIM2, HP1BP3, AUH, FRMD4A, DNAJC5, NCOR2, MAST4, ABCC3, PDE2A, ADAMTS2, ACSL1, ENSA, ASPH, UBN2, RRBP1, SHANK3, CFH, TTC28, FLT4, COL6A3, NHERF2, DOCK7, SCMH1, DAB1, ARL15, CCNI, DOCK5, COMMD10, MXI1, CAPN13, PPIG, SINHCAF, TPM4, NR3C2, DIPK2B, HNRNPH1, PXDN, XAF1, RPL13, CCNY, CREB5, EPS8, ITGBL1, RPS5, STOM, PTGIS, NAV3, HSPH1, AP2A2, LITAF, PDLIM3, ACTG1, KCNT2, MAT2A, DCN, SHANK2, THBD, CEBPB, SHE, ETS2, CHCHD3, DDAH1, REEP3, UBR1, RXRA, VSIG10, CD2AP, NUMB, MID1, MYL6, EPB41, RUNX1T1, ZNF117, SLCO4A1, FHL2, ABLIM1, LARGE1, LCOR, RPL28, STOX2, RAD51B, IQGAP1, TUT4, LMO4, RALGPS2, SLMAP, CHSY1, NLK, B4GALT1, ITGA3, SPATA6, RIN3, UMAD1, YWHAE, RNF111, ATP1B1, PMEPA1, NRP1, RAB31, ACTN4, RPS8, TNS1, MT-CO3, CPEB4, ID2, BLTP1, PSMC6, ZFR, NCALD, NREP, EHBP1, MAP3K5, LPAR1, MAPK8, SLC10A7, FNBP1L, ST7, ACSL3, DENND1A, MLLT6, TNS2, RAB1A, INPP5D, DYRK1A, PTBP3, WASL, APOLD1, HNRNPA3, MSRA, GULP1, MAN1A1, MAMDC2, ARRDC3, EHD2, NFATC3, SQSTM1, PDE4B, ENAH, RNF144A, LRRC23, FAM219A, SPG7, ICA1, STAT4, THBS2, IRAK3, CAMK1D, JAZF1, TSC22D2, KCTD12, TMEM51, FOCAD, LONP2, CHN1, FILIP1, ENG, C11orf96, CDC42EP3, TEAD4, PDXDC1, SAMD4A, RABEP1, MAP4K3, ZMYM4, RCSD1, NOP58, SRGAP2, AOPEP, CSGALNACT1, PARP8, UACA, LRFN5, FOSB, GTF2IRD2B, SULF1, BRWD1, MSR1, KHDRBS3, DISC1, CDC42EP4, SORBS2, CAPZB, ILRUN, EML4, IVNS1ABP, RAPGEF2, CLIP2, CREBBP, HSP90AA1, XPR1, TPTEP2-CSNK1E, MT-CYB, EIF2S2, KIFC3, TTC14, XYLT1, PDLIM5, DSP, WEE1, GK5, DENND5A, CDKAL1, LGMN, ABTB2, TTF2, TRA2B, ITM2B, ACER3, MT-ND3, DSTN, TUFT1, MOB1B, PODXL, LAMC1, AFF3, GLDN, ZNF521, FAM241A, TSPAN5, PLOD2, DNM2, NPM1, ADAMTSL3, PTPRC, CLEC2B, CRK, HSPA1A, EPB41L2, TMTC1, HECTD1, YWHAG, PI4KA, ITSN1, CD36, SETD5, TSPAN14, SLC7A1, CD9, MT-CO1, ZNF638, OSBPL10, DUSP22, TSHZ3, MDN1, TTC17, MAGI1, PDPK1, EFNA5, UST, LRRFIP1, WDFY3, YBX3, BMP6, RBFOX2, COP1, CFAP44, CLEC12A, TEK, PLCL2, RICTOR, ULK4, ADAM10, SETBP1, DHFR, TLL1, OGDH, UTY, JMJD1C, PARD3B, PHF20, MAP2K3, SNX24, MACROD2, IFITM2, GRAPL, KANSL1L, LYN, DGLUCY, SBNO1, UBE2H, SH3BGRL, BOD1L1, PHACTR4, LEPR, NUCKS1, PDXK, COG5, WDR70, TMPRSS2, AHI1, TEAD1, PPP3CA, TIMP1, THSD7A, CAPN2, ULK1, AFF1, DDX21, COL23A1, ADH1B, MT-ND2, GSK3B, SLIT2, RPS11, CDC14B, SH3RF3, NAV1, CDK14, FN1, CSTPP1, TENT2, MALRD1, EML1, RARRES1, KIAA1217, GNAI2, FGGY, SSBP2, ERRFI1, EVA1C, CHD1, SNED1, ZNF704, HSP90AB1, THBS1, SMAD6, PDIA3, CHSY3, EGR1, FNBP1, ACACA, DNAJC3, TOX2, SMYD3, SPARC, ABCC1, PTK2, INO80D, PARP14, NCOA7, GPBP1, NBPF14, CLDN5, GNA13, GLS, RPL4, MARCHF3, PRRC2C, MYO10, KCNQ1, IL4R, NIBAN2, CPQ, MAP4K4, CDK19, MYO1C, PRKDC, TSC22D1, SLC6A6, GMDS, ADK, HIVEP3, TMCC3, UBAP1, HMCN1, LARP4B, EHD4, TERF2IP, STC1, F8, MXD4, LMBR1, ARHGAP6, RPL36, SIGLEC1, TPST1, BRD2, EPC1, GRN, ENTREP1, FBXO7, PPARD, RPS29, SFSWAP, IL6R, LRRC8A, NCOA2, TSC22D3, EIF3J, NKTR, CLEC16A, ELF3, PLCB2, PLXDC2, BNC2, RB1CC1, FMN1, LRP1, ADCY4, FBXL5, PKP4, PLEC, TINAGL1, CNTLN, NAALADL2, MBD5, ADAMTS9, IL6ST, KDM4B, UBE2B, RAB6A, BNIP3L, ATXN10, RSF1, MGA, PITPNB, FOXP2, CNOT12, WWP1, ARHGEF7, MTSS1, FKBP5, ABL1, FYN, GLUL, RAB11FIP3, ARHGEF3, PDGFRA, RSRP1, DLC1, TAF15, TMCC1, NUCB1, PELI2, EIF3H, LDLR, MSN, RCC1, IFRD1, ITGA1, ITGAM, CRIP2, DOCK1, PHACTR2, NFE2L1, ADGRE2, NUP153, DIP2B, RNGTT, GALNT17, FLT1, ANKRD12, RHOJ, VCL, ATF7IP2, COL4A5, ATP11A, TNFRSF1B, CPSF6, FNDC3A, BACH2, FNDC3B, PIP4K2A, PDE10A, SLC25A27, PTPRG, HDGFL3, ITCH, KLHL5, GALK2, RBMS3, GAS7, THOC2, RAB10, VSIG4, PDE1A, AOAH, YWHAQ, CIRBP, SIPA1L1, CHD6, LDB2, ANK3, GPCPD1, PIK3C2B, KIF5B, WARS1, HERC2, ERBB4, ARGLU1, EPB41L5, ABCB1, LMNA, FMO2, UNKL, KDM4C, NFIC, HLA-B, ZFP36L1, ZNF106, SYNJ2, CERS6, SOS2, POLR2A, SDCBP, UBE2D3, DYM, PTPN4, AFDN, CELSR1, ANKUB1, RNF145, BBS9, SLC22A23, SIGIRR, SLC9A9, RBMS2, ARID4B, ARAP2, NFKB1, EPAS1, CADPS2, EXT1, DYNC1H1, GAB2, RELL1, SIL1, CALM1, TBCK, PDE3A, ZNF644, KLHL29, TSPAN9, CLTC, LRBA, PRKAG2, CD109, SIPA1L2, SCAMP1, SRGAP2C, MAML3, TLE4, PXN, LAMB2, RPS6, FTH1, TRAF3, ANKIB1, CDYL, MACF1, BBX, BAZ2B, B4GALNT3, NDUFAF2, PPP2CB, ATP1A1, WASHC1, PLCB1, MT-ND5, CFL1, DENND2A, THRB, EGFL7, TGM2, PAFAH1B1, GOLGA8B, CDH13, ARMH4, IQCN, SH3D19, ACACB, PTMA, KRAS, KMT2A, REV3L, CDK17, APLP2, SASH1, PHKB, MAGI3, RBMX, RUSC2, ORMDL1, ARHGAP21, NOTCH4, TAF1C, TANC1, ZFAND3, DLG2, HSP90B1, PTPRK, TMEM204, RBM39, KIF26B, NPEPPS, BTNL9, DCTN4, SLC2A9, PHLPP1, KRT19, PLCL1, TAOK1, PAN3, NCOA1, JAM2, PDSS2, CTNNAL1, ME1, MT-ND1, EPB41L4A, RGL2, PLCG2, SECISBP2, AASS, CCNL2, PNPLA7, HIBCH, CLEC1A, FOXO3, CMTM8, ACVR2A, TFRC, GATA6, UBC, DYSF, CYSTM1, GFPT2, MYH9, SAT1, EPB41L3, MED13L, SPIDR, RASAL2, VPS13D, PSD3, IGF2R, PKD1, PFKFB3, F3, IGF2BP2, FHIT, KYNU, ATP1B3, COL19A1, USP53, NSF, TFPI, GDI2, PTPRM, GSN, NPC1, TAOK3, TIAM1, LIFR, MKLN1, CD163, N4BP2L2, STARD13, LGR4, ATP2B4, PBX1, GSDMD, PLEKHA5, NCEH1, RFTN1, STAG1, PUM2, PPP1R12B, ANXA4, RNF144B, MAP3K6, XRCC5, SIK3, ITGA9, PPP1CB, XRN1, UBL3, ZNF385B, SEMA3F, ATG5, PRKCE, KMT2C, MAP4K5, USP32, ATM, DUSP16, PIAS1, SDC2, CACNA2D1, RIN2, EBF1, MT-ND6, TAMALIN, ELMO1, LASP1, UBAC2, MAML2, FAF1, DOCK4, LRCH1, WWTR1, RAP1B, WAC, MEF2A, CNTN4, OVOL2, MERTK, FOXJ3, FBXL17, SPRED2, LMF1, TPK1, NBEA, HRH1, MIDN, FARP1, IFI44L, CYTH1, LDLRAD4, STK3, IFT43, KIAA0825, TIMM23B, RGL1, UBR3, NCOA3, BACE2, HECTD4, IER2, IPO11, NDFIP1, USP25, MYO1D, RNF217, ANXA1, DPYD, RAB11FIP1, SLC25A16, DPH6, MPDZ, CDC42BPB, ERO1A, TCF7L2, HIF1A, SYNE1, PREX2, ATXN3, HIVEP1, ZNF800, TPCN1, SEC14L1, CHST9, CRYBG1, TMEM131, NEDD4L, EFNB1, CD34, PLXNA2, MGP, U2SURP, IGFBP4, PIK3R1, PHIP, RAPGEF1, FAM177A1, MECOM, PNISR, GAS6, HM13, SEMA6A, PPFIBP1, MPRIP, NAA25, SUCLG2, TLK1, TMEM259, ASS1, CHST15, APPL2, ROBO4, SEPTIN10, CPAMD8, RABGAP1L, PTBP2, AP1S2, PLPP3, NXN, RHOB, RBM6, MBNL2, SSH1, PLIN5, PIK3C2A, CTSS, USP34, PPP6R2, TMF1, RASA1, SMARCA4, CHD9, RPL11, CLIC4, VOPP1, MET, HMBOX1, FLRT2, NR5A2, INSR, ODF2L, NBEAL1, MACC1, DLG1, MCL1, RASGRP3, STK17A, GALNT15, RNF4, SLC25A37, ADGRF5, DYNC2H1, BIRC6, PALLD, ESYT2, PDCD10, AGAP1, EEF1D, DNASE1L3, KMT2E, KHDRBS1, NOD1, RAPGEF5, FBXO42, MYO1E, GSE1, PTPRJ, TGFA, EEPD1, SPTLC2, MEF2C, COL4A2, GIMAP8, ADAP2, MYO9B, PPP1R10, VCAM1, TXNIP, FAM13A, CPNE8, PHF3, IL1R1, RALA, LIMK2, FCHSD2, CECR2, PLD1, NCOR1, CEP95, RBM47, TNRC6A, FOSL2, TSHZ2, EXOC2, OGT, GBE1, ERC1, PLEKHA6, PELI1, LMBRD1, DENND4C, SMURF1, ANXA3, FGF12, PDGFC, GK, SRPK2, BHLHE40, ZFP36L2, MS4A6A, TANC2, PDLIM1, SIPA1L3, SPAG9, TRPS1, PITPNM2, REV1, CDYL2, PHF20L1, RABGAP1, PRKX, MAU2, DARS1, JUNB, RCOR3, B4GALT5, TRIM56, TOP1, SAMSN1, ATP11C, REL, LIMS2, ABCA6, SPATS2L, OSBPL9, HES1, ST6GALNAC3, ST6GAL1, GNG7, NRXN3, HNRNPC, USP3, SFMBT2, PBX3, SENP7, LRMDA, GYS1, MORF4L2, PABPC1, NEGR1, EXOC4, MLLT10, WWOX, DCAF6, SLC4A7, GAK, ATL2, TGFBR2, GHR, CROCC, TTC6, ADGRL4, RPS6KA3, SIK2, PCDH17, ABCA10, SCFD2, FSTL1, TBC1D22A, PDZRN3, ATRX, LIMA1, PDE4D, BICD1, RPS3, USP9Y, ID1, HDAC9, MIB1, APP, ARHGEF12, SNX29, CEP112, PECAM1, ST3GAL2, KPNB1, LHFPL6, RAB5A, TIMP3, CNTNAP3B, AKAP13, HNRNPM, CBLB, FTO, ATP13A3, NDEL1, KLF6, CFAP161, CDIN1, EPHA4, CNOT6L, ZDHHC14, NASP, MCU, SERPINB6, MARK4, YES1, COBLL1, SSBP3, ARFGEF1, TACC2, DHRS3, CNN3, PPP6R3, TFDP2, PGM5, ANO10, COLEC12, NIPBL, DDX60L, TAF1D, PFKP, CHD2, CRADD, FOXN3, UHRF2, OSTF1, SLC8A1, KRT7, MAPK10, RGS3, TNXB, TNFSF10, ATP2C1, KAZN, ARID5A, TANK, MAP3K8, NOS3, CABIN1, F13A1, TPM1, CLASP2, MDM4, RIC1, IQCJ-SCHIP1, SERPINE1, WNT2B, NFKBIZ, PPM1H, RNF115, FBXO11, ZBTB35, LRRC8B, PLPP1, NNMT, MAN2A1, RERE, CNOT2, PDE7A, TCF25, IGFBP7, TNFRSF10B, TRIO, RANBP17, ANO2, MFGE8

Column: elife-81090-supp7.csv--gene
Caption: datasets (equivalently, we found a 31% overlap for the SRT in endothelial cells – **Supplementary file 7**)  Shared transcriptional signatures in macrophages and endothelial cells in the Broad atlas and their overlap with the COVID Tissue Atlas (CTA)
Genes (1039): MTSS1, TNRC18, GRAPL, TRIO, ITGAM, LDLR, SHE, CPLANE1, ZHX3, EIF3E, SNTG2, COL4A1, CDK17, FUS, ARB2A, DIAPH1, TENT2, NOL10, MAGI1, NR4A1, BNIP3L, BPTF, CMSS1, FOSB, SIPA1L1, ST3GAL6, VEGFC, ZMIZ1, KDM4C, CEP170, SH3RF3, NAV2, KIF13B, AAMDC, USP25, XPR1, TET2, PARD3, NR3C2, NXN, TMEM131, MT-ND5, ZKSCAN1, VWA8, CALCRL, TSPAN18, MAP4K4, LIFR, LUC7L3, SLC44A2, CLEC16A, FAM174B, ITPR2, AHNAK, LIMS2, RAPH1, TMEM204, TRIM2, UHRF2, HIVEP2, HSP90AA1, PPP1R13B, DNMT3A, DLC1, YBX3, RIN3, ZFP36, FBXO11, MSN, PML, SDC2, GYPC, IL6ST, TGFBR2, MT-CO2, ATF6, KDM2B, PITPNC1, DMXL2, EDA, GULP1, ITGA9, MORF4L2, UBA6, OSMR, THBS1, ATP1A1, ZBTB46, EPB41L3, DCAF6, PALMD, SPATS2L, DIXDC1, FCGRT, THBD, RPL28, PLAUR, SCFD2, SSH1, PLCG2, ELK3, ADK, RPL37A, NEDD9, DDX60L, NOTCH4, PLD1, UGCG, ANKUB1, SPTAN1, UBL3, PRPF38B, SLC16A10, RAB1A, ARFGEF2, MEIS2, SMYD3, FTH1, NOSTRIN, CARHSP1, PELI2, DIP2B, SIL1, FRMD4A, CHIC2, BMPER, SLC8A1, ARF1, DENND5A, SAMSN1, HSPG2, EPC1, CD109, MTHFD1L, ALOX5, ELL2, SOX5, PITPNB, NAV1, WARS1, DGKZ, ANKRD11, ZRANB2, CD34, MGST2, UBE2B, LTBP1, ATF7IP2, APBB1IP, STOM, TLL1, C7, DIAPH2, PTK2, PRKAG2, UPF3B, CREB5, PHF20, EMCN, TACC2, DNM3, SIGLEC1, EFNB2, CCDC85A, NOD1, SPC25, PDLIM1, NASP, NUAK1, FKBP5, COG5, CMTM8, PDLIM5, GSDMD, FNBP1L, ANKS1A, EML1, BICRAL, CDK14, RANBP17, PDE8A, PUM2, TBXAS1, NBPF19, ZMYM2, ZBTB35, TUT4, TNFSF13B, PDE4B, SVIL, IMMP2L, PDK4, DHFR, PODXL, SMAD6, PTGES3, RASA2, ATP13A3, EPS15, CRLF3, CD99, ARHGAP31, RFTN1, ABLIM3, STAT3, MARK4, GPRIN3, ERG, CNN3, ETS2, PICALM, SIGIRR, ELOVL5, SPATS2, STT3B, FLRT2, WNK1, COMMD10, ACTR3, PPP6R2, PLOD2, ANKRD28, KALRN, FBXL17, LIMD1, DGKH, ZBTB7A, ATXN1, SLC2A3, MERTK, GIMAP8, RGL1, ADAP2, RPS6, ITCH, CYFIP1, CDKAL1, NCOA3, ZEB2, RCSD1, RBMS2, R3HDM2, EPN2, PTMA, RPS6KA2, TMEM106A, CDC42EP4, DTNA, HDAC9, RBMS3, RASGRP3, ABCC5, EGR1, HP1BP3, MT-ND4, FNDC3B, ZNF609, NCOR1, TBCD, TEAD4, NDFIP1, HIP1, AMBRA1, ATOSA, ETV6, MT-CO3, TANC2, FOXN3, NSUN6, RNF144A, CEP112, RAPGEF2, CMKLR1, PRKD1, DNAAF9, ME1, PDE7B, STARD13, NAALADL2, ST3GAL2, APP, FRMD4B, GNB4, KIAA1217, SLTM, PLXDC2, PACSIN2, ARID1B, ZNF846, KANSL1L, PPARG, ZEB1, ELF2, TBC1D1, NRG3, LPP, TOM1L2, SNED1, TCF7L2, NCOR2, PTPRK, CDC42BPB, CARMIL1, HSP90B1, GSE1, FCHSD2, ESR2, SMURF2, GPHN, MED13L, MAP3K3, MT-ND3, GRN, PGM5, MCTP1, NFIB, UBR5, CD36, PLCL1, XAF1, ECPAS, RAP1B, SH3RF1, PDS5B, FOSL2, EBF1, CEBPB, RNF115, CNTNAP3B, AKAP13, FAR1, TPST2, TTC28, BHLHE40, MACROH2A1, MNAT1, PIK3C2A, ZMYM4, MTUS1, CMIP, STAB1, TPM4, PRICKLE1, UACA, TBC1D15, PFN1, VSIG4, PDE10A, ARGLU1, ANKRD10, MICAL3, FRY, SHROOM2, TNS2, MCF2L, ABCG1, NFIA, KDM3B, USP12, PUM3, MXD1, MT-ATP6, DISC1, TNRC6B, ENG, EPSTI1, MYO15B, FOXO3, VAV3, FOXP1, ACER3, IL33, TIMP3, ST6GALNAC3, SBF2, SYNE1, LAMA4, EEA1, FCGR2A, WWP2, KCNAB2, PPP2R2A, MAP4K5, ATP8B1, PBRM1, RASGRF2, GSN, GAS6, FNBP4, CUL1, PLPP1, UPF3A, PLD3, SLC6A6, NRIP1, SAT1, ARMCX4, CYSTM1, TCF4, PARD3B, ARL15, GPX3, MPDZ, SASH1, SEMA3F, MAML3, CTNNA1, EXOC4, PRKAR1B, PELI1, SOS2, MT-CYB, GHR, PREX2, TMEM131L, SMARCC1, RNF144B, FLT1, DNASE1L3, CCNY, GALNT18, FGFR1, SRPK2, PITPNM2, CD59, INPP5D, RBPMS, ARID5A, ABCC1, RPL13, ATF3, MARCO, MAML2, CLEC12A, TSC22D3, STK32B, IQCJ-SCHIP1, DPH6, RAP1GDS1, RBM39, TCF12, ZC3HAV1, TSHZ1, EML4, GNAQ, DUSP16, FHIT, FGD4, CNOT6L, PNISR, UBE2R2, CDC73, SERPINB6, CDK19, CSGALNACT1, ADAMTS1, ZFPM2, ZCCHC7, TLK1, STAT4, NMT1, ACTG1, ACACA, DOCK7, MYO9B, B4GALT5, TSC22D1, PDE3B, SENP6, GOLGB1, TAF1C, TMEM273, ATP1B3, LIMK2, ADGRL2, PDGFC, RSRP1, HERC2, ZFP36L2, WASF2, CD93, PAN3, EMP1, GOLPH3, BRWD1, VEGFA, PPARA, TMEM135, TACC1, PPP1R12B, RPL13A, CHD9, PTPRM, LCOR, HIBCH, TXNIP, RPS6KA3, BAZ1A, IFI16, RAB31, GSK3B, ASAP1, ADCY7, MGAT5, SZT2, PPP3CA, TMTC2, TUT7, GNAI2, CNOT2, VCL, MYCBP2, SPG7, NR5A2, CLIC2, MAP3K20, MDN1, ANKRD44, GNA13, DDX10, MCL1, AP2A2, CHRM3, RBFOX2, CHCHD3, RNPC3, SEPTIN10, NRXN3, GLS, PPP1R10, TNFAIP2, SLC38A6, ABCC4, CUX1, CPQ, EPB41, BLVRB, MIB1, LARP1, RFX7, MIDN, RIPOR2, RASSF4, PDPK1, GOLGA4, MAN1A1, NFATC3, CCND3, TCIM, CTSB, MEF2C, HLA-E, TNS1, DDX46, JAZF1, TBL1X, CDH13, PRKG1, CLCN7, ZSWIM6, TIAM1, FOXJ3, CACHD1, ANK3, FARP1, SNRNP70, IRAK2, ANKRD36, LMBR1, MDFIC, NCOA2, NAP1L1, SETBP1, LRBA, N4BP2L2, BCR, MAST4, MECOM, RSRC2, CTSL, DPYD, GNAS, HSPA1A, ARIH1, IRAK3, CRADD, EIF3H, SIPA1L2, MT-ND2, SIK3, BCL6, CEP350, RFX3, COP1, PRKCB, ABCB1, HDAC4, JDP2, SRRM2, NEDD4L, HNRNPK, CFAP161, MPHOSPH8, PRSS23, GALNT15, PAPOLA, LHFPL2, ARHGAP26, IL18, DGLUCY, CBLB, FAM222B, DNM2, CYRIA, TNFRSF10B, CLIC4, PKP4, TRA2B, PLPP3, DIP2C, HOXB3, GLDN, RELB, RAPGEF4, FTO, NEDD4, FYN, EXOC2, CFLAR, PCNX1, MBNL1, THOC2, MLLT10, MON2, IVNS1ABP, SKI, AGFG1, COL4A2, AUTS2, FCN3, CMTM6, ARHGEF7, SON, TPCN1, ZFAND5, STK3, RALGAPA2, MBNL2, ADGRL4, SLC20A2, UTRN, PID1, VMP1, DYSF, MICAL2, IKBKB, ADD1, CFL1, SEPTIN9, CDC42EP3, RAI14, IFI44L, SORBS1, SPARCL1, ACSL1, MT-CO1, TGM2, CD9, ZNF638, ETNK1, PXDN, ZFAND3, LITAF, PSAP, CREM, SH3D19, JUND, HSP90AB1, PRKCE, ARL8B, MT2A, ADGRF5, COLGALT1, ARHGAP29, PTPRC, SNX9, TIMM23B, PLSCR1, ZBTB20, TEAD1, CPED1, DENND5B, NAMPT, DUSP1, CAPZB, CHD7, IL1R1, YES1, STIM1, WWP1, TCF25, FDPS, SSBP2, DOCK5, SNRK, FAM177A1, GNA14, PTBP2, SEMA6A, CRIP2, NFE2L1, MKLN1, PHACTR2, SND1, COL19A1, CREBBP, PHLDB2, MXI1, NFKB1, GPATCH8, PDE4D, SUMF1, GAS7, VPS13B, RHOJ, HK1, XPO1, MINDY3, CRIM1, ITPK1, BTNL9, JMJD1C, TNFRSF1B, CD47, SMCHD1, ST8SIA4, TANK, NRP1, KYNU, UBE2H, CECR2, ITSN1, DST, CHST11, CCNT2, NCALD, PRMT2, ATP11A, PAPSS2, OGA, STXBP5, PCCA, ITM2B, TNRC6A, RAMP3, UBR1, SMG6, XRRA1, DHRS3, NCOA7, PCBD2, IFITM2, DACH1, CD163, MSH3, H3-3B, ARHGAP32, FAF1, GRK5, KLF7, HES1, PLCB2, TBC1D8, SSBP3, LRMDA, MYO1E, GPCPD1, TFRC, NF1, KMT2E, PEAK1, H2AC6, HRH1, HIF3A, FBXL7, INO80D, HECTD4, PUM1, SIK2, ARRDC3, ITGA1, VCAM1, DOCK4, SPIDR, TBC1D9, SUCLG2, CCM2, CERS6, RGS3, MARCHF6, SNTB2, METTL15, CDK6, SF3B1, NBEAL1, EFNB1, PPP2R5A, FAT4, TNKS, AGO4, REEP3, SUPT3H, ANKAR, CNKSR3, UGGT2, AOAH, FER, MX1, STC1, NHERF2, SNX6, PCMTD2, LRCH1, TBC1D16, MAP3K5, HLA-B, MYRIP, RABEP1, HYAL2, TOX2, SRSF5, SLC30A7, CAMK1D, MT-ND6, UBE4B, REV3L, TBL1XR1, UBE2E2, FMN1, PBX3, NCKAP1, B2M, MAGI3, ITGA6, LUC7L, PRELID2, FBXW7, ZNF586, ECE1, MAN2A1, SFMBT2, SLC4A7, ATP2C1, CDC50A, ROCK1, ANO10, CLASP1, USP34, RHOB, NBEA, ST6GAL1, IRF2BP2, EXD3, EIF3A, PCBP2, VPS13C, RABGAP1L, RAB10, WWTR1, KDM4B, RDX, LPAR6, DLG2, BABAM2, HIF1A, IFT140, FN1, UBC, FLT4, SLC14A1, LARGE1, C1QA, WNT2B, ARHGEF15, TFPI, LAMC1, SLCO2A1, STX12, RAD51B, ARRB1, FGF12, MX2, FAR2, TBC1D22A, PPM1H, DYM, PSD3, MRC1, RAPGEF5, IFIH1, ABR, NUMB, KDM3A, ADAMTS2, SIPA1L3, ADIPOR2, TSPAN14, ZNF160, PCDH17, SLC25A37, FARP2, ERBIN, GRB10, CTNNB1, NIPBL, RAPGEF1, DENND3, GGNBP2, SGMS1, CD74, RBM6, HMBOX1, MXD4, NPAS2, ACYP2, RPS9, BMP6, ABCA5, ADAM9, SNX24, ARID4B, THSD7A, DARS1, DENND4C, CCNL1, LDLRAD4, CHSY3, PTPRB, ZBTB16, SUSD6, UBAC2, UBAP1, CRK, TIPARP, SERPINE1, CYYR1, SYN3, SUFU, CCNH, MLLT3, PCDH7, ABLIM1, SHANK3, AKR1A1, HECTD1, ZFP36L1, PPA2, BIRC6, KLF6, TPTEP2-CSNK1E, ASCC3, CPSF6, CD63, ZNF521, MS4A6A, ACTB, SPRED1, NFIC, FAM219A, TFDP2, TNFAIP3, F13A1, RASAL2, PTBP3, C1orf21, POLR2A, AOPEP, BOD1L1, PCNT, FMNL2, CSNK1G3, CPEB4, LIMA1, XRN2, APPL2, SLC22A15, MT-ND1, GK, TSHZ2, NLRP1, EEPD1, ABL2, IGFBP4, SNX25, FOXO1, TMEM44, SLC25A29, SRGAP2, SLC9A9, PLXNC1, ABCA1, ANKRD17, TMCC1, NREP, PCED1B, ESYT2, SLC1A3, PTPRJ, RNF4, SORBS3, WWOX, SLCO4A1, RNGTT, ITGB1, EIF4G3, RABGAP1, ANO2, MCAM, BICD1, ZNF608, MROH1, UBE2D3, ARID1A, TAF1D, ACSL3, PREX1, SLC2A9, SRGN, CARD8, ANKRD13D, PLEKHG1, ECHDC2, FAM241A, SLC10A7, RAB11FIP3, ADAMTS9, DDX17, FTL, SAMHD1
